Paper: PMC12603083
Source: Rummagene, which extracts columns of genes from supplementary tables. Genes are given as human symbols even where the study used another organism, and not in the table's order.

Column: 41419_2025_Article_8154.nxml-Table_1-Gene
Genes (5): ATXN1, ATXN2, ATXN7, CACNA1A, TBP
